Source: Rummagene, which extracts columns of genes from supplementary tables. Genes are given as human symbols even where the study used another organism, and not in the table's order.

Genes (47): ABCG2 ABHD5 ABI1 ABI2 ABI3 ABL1 ACTL6A ACTL6B ACVR1 ACVR1B ACVR2A ACVR2B ADGRB3 ADGRG6 AGTR2 AJUBA AKAP9 AKT1 AKT2 AKT3 ALDOA ALK ALPK2 AMER1 APAF1 APC APC2 AR ARAP3 ARFRP1 ARHGAP35 ARID1A ARID1B ARID2 ARID5B ASXL1 ASXL2 ATM ATR ATRX AURKA AXIN1 AXIN2 AXL B2M BAP1 BARD1
Column: 40478_2019_870_MOESM2_ESM.xls-Feuil1-ABCB1
Caption: staining led to an initial diagnosis of an unclassified glioneuronal tumor in spite of olig**2**  Additional file 2: Table S2. List of the 517 childhood cancer genes in the dragon targeted gene sequencing panel (Illumina_TruSeq Custom Amplicon)

Genes (47): BCL11A BCL11B BCL2 BCL2L1 BCL2L12 BCL6 BCL7A BCL7B BCL7C BCLAF1 BCOR BCORL1 BIRC2 BIRC3 BLM BMI1 BMPR2 BRAF BRCA1 BRCA2 BRCC3 BRD7 BRD9 BRIP1 BRK1 BTG1 BTK CALR CARD11 CASP8 CBFB CBL CBLB CBLC CCDC107 CCND1 CCND2 CCND3 CCNE1 CD274 CD28 CD36 CD58 CD70 CD79A CD79B CDA
Column: 40478_2019_870_MOESM2_ESM.xls-Feuil1-BCL10

Genes (49): CDC27 CDH1 CDK12 CDK4 CDK6 CDK8 CDKN1A CDKN1B CDKN2A CDKN2B CDKN2C CEBPA CHD1 CHD2 CHD3 CHD4 CHD6 CHD8 CHD9 CHEK1 CHEK2 CIC CIITA CITED2 CNOT9 COQ6 CRBN CREBBP CRKL CSF1R CSF3R CSNK1A1 CTCF CTNNA1 CTNNB1 CTNND2 CTPS1 CUL4B CUX1 CXCR4 CYFIP1 CYFIP2 CYP1A1 CYP2D6 DAXX DCK DCTD DDR2 DDX3X
Column: 40478_2019_870_MOESM2_ESM.xls-Feuil1-CDC25C

Genes (49): DHX15 DICER1 DNAJC21 DNMT1 DNMT3A DPF1 DPF2 DPF3 DPYD DROSHA EBF1 EGFR EIF1AX ELANE ELF3 EMSY EP300 EP400 EPHA2 EPHA3 EPHA5 EPHA7 EPHB1 EPHB2 EPPK1 ERBB2 ERBB3 ERBB4 ERBIN ERCC2 ESR1 ETNK1 ETV6 EXT1 EXT2 EZH2 FADD FANCA FANCB FANCC FANCD2 FANCE FANCF FANCG FANCI FANCL FANCM FAS PRXL2A
Column: 40478_2019_870_MOESM2_ESM.xls-Feuil1-DDX41

Genes (47): FAT2 FAT4 FBXO11 FBXW7 FGF10 FGF19 FGF3 FGF4 FGF6 FGFR1 FGFR2 FGFR3 FGFR4 FH FLT1 FLT3 FLT4 FOXA1 FOXL2 FOXO1 FOXP1 FOXR2 FRS2 FSHR FUBP1 GATA1 GATA2 GATA3 GATA6 GFI1 GLI1 GLI2 GNA11 GNA13 GNAQ GNAS GRIN2A GSTP1 H1-5 H3-3A H3-3B H3C14 H3C2 H3C3 HLA-A HLA-B HLA-C
Column: 40478_2019_870_MOESM2_ESM.xls-Feuil1-FAT1

Genes (46): ELP1 HOXB13 HRAS ID3 IDH1 IDH2 IGF1R IGF2R IKZF1 IKZF3 IL6ST ING1 INPP4B IRF2 IRF4 IRF8 IRS2 ITPKB JAK1 JAK2 JAK3 KANSL1 KBTBD4 KDM5C KDM6A KDR KEAP1 KIT KLF2 KLF4 KLHL6 KMT2A KMT2B KMT2C KMT2D KRAS LCK LDLRAP1 LEPROTL1 LYN LZTR1 MALT1 MAP2K1 MAP2K2 MAP2K4 MAP2K7
Column: 40478_2019_870_MOESM2_ESM.xls-Feuil1-HNF1A

Genes (47): AFDN MAPK1 MAX MBD4 MCL1 MDM2 MDM4 MECOM MED1 MED12 MED16 MEF2B MEF2C MEN1 MET MFHAS1 MGA MITF MLH1 MLH3 MN1 MPL MRE11 MSH2 MSH3 MSH6 MST1R MTHFR MTOR MUTYH MYB MYC MYCL MYCN MYD88 MYO3A MYOD1 NAF1 NAV3 NBN NCKAP1 NCKAP1L NCOR1 NCOR2 NF1 NF2 NFE2L2
Column: 40478_2019_870_MOESM2_ESM.xls-Feuil1-MAP3K1

Genes (49): NIPBL NOTCH1 NOTCH2 NOTCH3 NOTCH4 NPM1 NQO1 NR2F2 NRAS NSD1 NSD2 NT5C2 NTHL1 NUMA1 NUP214 NUP93 OTX2 PALB2 PAX5 PAX6 PBRM1 PCBP1 PDGFRA PDGFRB PGR PHF10 PHF6 PHGDH PHOX2B PIK3C2B PIK3CA PIK3CB PIK3CG PIK3R1 PIK3R2 PIM1 PKD1 PLCB4 PLCG1 PLCG2 PLEKHS1 PMS1 PMS2 POLD1 POLE POLE2 POLR2D POT1 PPM1D
Column: 40478_2019_870_MOESM2_ESM.xls-Feuil1-NFKBIE

Genes (48): PPP6C PRDM1 PREX2 PRIM2 PRKCI PRKD1 PRKD2 PRPF8 PRSS8 PTCH1 PTEN PTPN11 PTPRB PTPRD PTPRT PXDNL QKI RAB40A RAC1 RAD21 RAD50 RAD51 RAD51B RAD51C RAD51D RAD54L RAF1 RASA1 RASA2 RB1 RBBP6 RBM10 RECQL4 RET RHEB RHOA RICTOR RIMS1 RIT1 RNF169 RNF43 ROBO1 ROBO2 ROS1 RPL22 RPL5 RPTOR RUNX1
Column: 40478_2019_870_MOESM2_ESM.xls-Feuil1-PPP2R1A

Genes (49): SAMD9 SAMD9L SARAF SBDS SDHA SDHB SDHC SDHD SETBP1 SETD2 SETDB1 SF3B1 SF3B2 SGK1 SH2B3 SLC1A2 SLC29A1 SLC2A9 SLIT2 SLX4 SMAD2 SMAD3 SMAD4 SMARCA2 SMARCA4 SMARCB1 SMARCC1 SMARCC2 SMARCD1 SMARCD2 SMARCD3 SMARCE1 SMC1A SMC3 SMO SMUG1 SNCAIP SNX25 SOCS1 SOX10 SOX2 SOX9 SPEN SPOP SRCAP SRP72 SRSF2 SS18 STAG1
Column: 40478_2019_870_MOESM2_ESM.xls-Feuil1-RXRA

Genes (48): STAT3 STAT5B STAT6 STK11 STMN2 SUFU SUZ12 SYF2 TAF1 TAF1L TBC1D12 TBL1XR1 TBR1 TBX3 TCF12 TCF3 TCF4 TCF7L2 TDG TENT5C TERT TET1 TET2 TET3 TGFBR2 THAP12 THBS1 THSD7B TLR4 TNF TNFAIP3 TNFRSF14 TP53 TP53BP1 TP73 TRAF2 TRAF3 TRRAP TSC1 TSC2 U2AF1 U2AF2 UBE2K UBR5 VEGFA VHL WAS WASF1
Column: 40478_2019_870_MOESM2_ESM.xls-Feuil1-STAG2

Genes (20): WASF3 WDR74 WRN WT1 XPO1 XRCC1 XRCC2 XRCC3 ZDHHC19 ZFHX3 ZFP36L1 ZFP36L2 ZIC1 ZMYM3 ZMYM4 ZNF143 ZNF292 ZNF471 ZNF750 ZRSR2
Column: 40478_2019_870_MOESM2_ESM.xls-Feuil1-WASF2

Paper: PMC6937844
